Gene lists read by software from the paper's tables and supplementary files (Rummagene). Names were converted to human gene symbols, whatever the organism studied; row order is not kept.

Genes (18): AHI1, B9D1, BBS1, BBS5, BBS9, DAW1, IFT122, IFT140, IFT27, IFT46, IFT52, IFT54, IFT81, MKS1, NPHP4, TMEM216, TMEM231, WDR19
Column: 41598_2021_86909_MOESM1_ESM.docx-0-Protein_Name
Caption: TZ proteins are well conserved in evolution (Supplementary Table **S1**)  Supplementary Information

Genes (9): AHI1, B9D1, CC2D2A, MKS1, NPHP1, NPHP4, TMEM107, TMEM231, TMEM237
Column: 41598_2021_Article_86909.nxml--Unnamed_0
Caption: cilia of the worm C. elegans32, and recently in a ciliate, Paramecium tetraurelia76. Besides RPGRIP**1**  Comparison of TZ proteins diameters in Tetrahymena and other organismsTubulinMKS1MKS2/TMEM216MKS3/TMEM67/meckelinAHI1296 ± 12 (N)B9D1MKS6303 ± 11 (N)TMEM107TMEM231TMEM237NPHP1NPHP4296 ± 11 (N)RPGRIP1L/NPHP8/MKS5

Paper: PMC8041816
